Paper: PMC3992509
Gene lists read by software from the paper's tables and supplementary files (Rummagene). Names were converted to human gene symbols, whatever the organism studied; row order is not kept.

Column: bjc201467x9.xls-Suppl_Table_6-Unnamed_2; bjc201467x9.xls-Suppl_Table_6-Unnamed_11; bjc201467x9.xls-Suppl_Table_6-Unnamed_29
Caption: Click here for additional data file
Genes (30): ALDH1L1 AS3MT ATIC BHMT CBS CCNE1 CHDH CTH DHFR DNMT1 DNMT3A DNMT3B FOLH1 GART GNMT MTHFD1 MTHFD2 MTHFR MTHFS MTR MTRR MYC NAT2 PEMT PSCA SHMT1 SLC19A1 TCN2 TP63 TYMS

Column: bjc201467x9.xls-Suppl_Table_6-Unnamed_20
Caption: Click here for additional data file
Genes (29): ALDH1L1 AS3MT ATIC BHMT CBS CCNE1 CHDH CTH DHFR DNMT1 DNMT3A DNMT3B FOLH1 GART GNMT MTHFD1 MTHFD2 MTHFR MTHFS MTR MTRR MYC PEMT PSCA SHMT1 SLC19A1 TCN2 TP63 TYMS

Column: bjc201467x4.xls-Suppl_Table_1-Unnamed_1
Caption: Click here for additional data file
Genes (24): ALDH1L1 AS3MT ATIC BHMT CBS CHDH CTH DHFR DNMT1 DNMT3A DNMT3B FOLH1 GART GNMT MTHFD1 MTHFR MTHFS MTR MTRR PEMT SHMT1 SLC19A1 TCN2 TYMS
